Gene lists read by software from the paper's tables and supplementary files (Rummagene). Names were converted to human gene symbols, whatever the organism studied; row order is not kept.

Genes (150): ABCA1, ABCA10, ABCA2, ABCA3, ABCA9, ABCB11, ABCB4, ABCC1, ABCC2, ABCC3, ABCC4, ABCC5, ABCC6, ABCG2, ABCG5, ABCG8, AHR, ALOX5, APC, ATM, ATR, BARD1, BAX, BCL2, BIK, BRCA1, BRCA2, CASP10, CASP3, CASP8, CASP9, CCND1, CCNH, CDA, CDH1, CDK7, CDKN2B, CHEK2, COMT, CYP17A1, CYP1A1, CYP1A2, CYP1B1, CYP2A6, CYP2B6, CYP2C18, CYP2C19, CYP2C8, CYP2C9, CYP2D6, CYP2E1, CYP3A4, CYP3A5, DCK, DHFR, DPYD, EGFR, EP300, EPHX1, ERBB2, ERCC1, EXT1, FANCD2, FANCG, FAS, FLT1, FLT3, FLT4, GADD45A, GRPR, GSTA1, GSTA2, GSTA4, GSTM1, GSTM3, GSTP1, GSTT1, GSTT2, IL6, IRS2, KDR, KIT, KLF6, LIG1, LIG3, LIG4, MDM2, MEN1, MET, MLH1, MSH2, MSH3, MSH6, MTHFR, MUTYH, NAT2, NF1, NF2, NT5E, OGG1, P2RX7, PCNA, PDGFRA, PDGFRB, PMS2, POLB, PTCH1, RAD51, RAD51D, RAD52, RAD54B, RAD9A, RASSF1, RB1, RECQL, RET, SLCO1B1, SMAD2, SMAD4, SOD2, SULT1A1, SULT1A2, TERT, TMPRSS11A, TNFRSF10A, TP53, TP53BP1, TP53BP2, TP73, TPMT, TSC1, TYMS, UGT1A1, UGT1A6, UGT1A7, UGT1A9, UGT2B7, VDR, VEGFA, VHL, VKORC1, WRN, WT1, XPA, XPC, XRCC1, XRCC2, XRCC3, XRCC4, XRCC5
Column: 1755-8794-1-24-S1.xls-SNPs_selected_for_SNPlex_design-Unnamed_1
Caption: For the selected SNPs [see Additional file **1**]  Additional file 1Selected genetic polymorphisms in 160 genes for cancer pharmacogenomics. This table includes all selected genes, genetic polymorphisms, sequences or rs numbers for selected SNPs  Click here for file

Genes (29): ABCB1, ABCC2, ABCG2, BRCA2, CCND1, CDA, CHEK2, CYP2C19, CYP2C9, CYP2D6, CYP3A4, CYP3A5, DHFR, DPYD, GSTM1, GSTP1, GSTT1, MGMT, MTHFR, NAT2, NQO1, OGG1, SLC19A1, SULT1A1, TP53, TPMT, TYMS, UGT1A1, XRCC1
Column: 1755-8794-1-24.nxml--Phase_I_metabolism_enzymes
Caption: clinical relevance, such as cancer risk and cancer therapeutic response are summarized in Table **1**  Select examples of SNPs with clinical significanceGeneCYP2C9CYP2C19CYP2D6CYP3A4CYP3A5DPYDNQO1Phase II metabolism enzymesNAT allele nomenclature [26]:UGT allele nomenclature [25]:NAT2TPMTUGT1A1GSTT1GSTP1GSTM1SULT1A1Transporter GenesABCB1ABCC2ABCG2SLC19A1SLCO1B1/SCL21A6DNA repair genesBRCA2OGG1XRCC1ERCC2/XPDTP53MGMTCHEK2Drug target, pathway genesDHFRMTHFRTYMSCDACell cycle genesCCND1

Paper: PMC2442111
